Gene lists read by software from the paper's tables and supplementary files (Rummagene). Names were converted to human gene symbols, whatever the organism studied; row order is not kept.

Genes (21): PMPCA MRTO4 WDR12 NOP58 SLA GAR1 CACNA1A NOP14 PWP2 UTP3 KRR1 SRFBP1 TSR1 NSA2 FBP1 HSPA1A MMP8 SOFU1 ISYNA1 MDN1 POLR1A
Column: supp_gku1357_nar-03071-h-2014-File008.xlsx-Homologs_GSNO-CASYMBOL
Caption: SUPPLEMENTARY DATA

Paper: PMC4330350
